Gene lists read by software from the paper's tables and supplementary files (Rummagene). Names were converted to human gene symbols, whatever the organism studied; row order is not kept.

Genes (12): IL17A, IL4, IL10, IL5, IL2, IL15, IL6, IL7, IL13, CXCL10, CCL2, IL9
Column: pone.0229260.s001.docx-0-Immune_mediators
Caption: The median concentration of all cytokines was similar in all groups, except of six (**S1 Table**)  Summary of immune mediators’ levels (pg/mL) in log10.(DOCX)  Click here for additional data file

Paper: PMC7039515
